Paper: PMC13736747
Gene lists read by software from the paper's tables and supplementary files (Rummagene). Names were converted to human gene symbols, whatever the organism studied; row order is not kept.

Column: v1.xml-Table_1-Genes; Table_1.docx-1-Genes; Table_1.docx-4-Gene
Genes (10): GP1BB, SSTR4, IGIP, PHIP, EIF4EBP2, UCN3, HES3, ECE2, PRLR, FAM168B
